Paper: PMC11033569
Source: Rummagene, which extracts columns of genes from supplementary tables. Genes are given as human symbols even where the study used another organism, and not in the table's order.

Column: wxae012_suppl_supplementary_tables.pdf-4-
Genes (12): RPS13, RPS15, RPS16, RPS17, RPS18, RPS19, RPS20, RPS21, RPS23, RPS24, RPS25, RPS5
